Source: Rummagene, which extracts columns of genes from supplementary tables. Genes are given as human symbols even where the study used another organism, and not in the table's order.

Genes (328): TANK, MMP24OS, CSGALNACT2, ASAH1, TIMP2, ANKH, GPR183, LMNA, PTGER2, SEC62, AGO1, KMT2C, TUT4, MPP1, CD82, AQP9, BRAF, RPS29, RPL37, NCBP3, HYCC1, DMXL2, LILRA5, ACSL4, LAPTM5, GNG5, RNF145, GAB2, RUNX1, NR4A3, SPI1, NCOA3, PTGES, THBS1, GPR160, TTC19, BLTP3B, ADAM9, GMFB, FABP5, TMEM50A, TIMP1, KIAA0232, STK40, MTCH1, UBE2R2, SIRPA, CTSD, ARL8A, PPM1A, RPS27, SKIL, ABCA1, RNF181, AAK1, BASP1, SESTD1, PGPEP1, CYP1B1, RAB8B, HMGB2, SMOX, DOCK5, ZMYM2, IFNGR2, BNIP2, HECA, LGALS1, IFNGR1, MAP3K8, SLC44A1, ARHGAP27, RPL6, ARHGAP21, FBP1, SH3BGRL3, C5AR2, RPL21, CPEB4, FAM107B, SLC6A6, RBPJ, PHIP, HIC1, CXCL16, ASPH, APLP2, RESF1, GATAD2B, ABHD2, HBA2, IL1R1, DENND1B, RIOK3, HBA1, SLC16A6, SHOC2, SMIM3, DDX6, ZNF503, CSNK1A1, DNAJC5, SAMSN1, CCL7, MAFG, RPS28, DAZAP2, ADAP2, DSE, RBM3, RB1CC1, GGA2, CERK, PXN, IREB2, LGALS3, ADD3, CD63, FCAR, STK24, HSBP1, SWAP70, RNF141, PDLIM7, NDUFB9, HADHB, ANPEP, HAPSTR1, RNF24, HBB, BZW1, MAP3K20, CHMP4B, TMEM170B, GCHFR, TAB2, SEMA6B, HIPK2, UPP1, THBD, CD55, JARID2, IFI6, IFNAR2, SQSTM1, LMTK1, BRD4, FURIN, SNX30, CTSL, ZFAND6, SERINC1, MGAT1, TOP1MT, LEPROT, RPS4Y1, ITGAE, RAB31, RPS26, S100A10, PHC2, BACH1, FNIP1, S100A6, CYRIB, MBOAT7, BRI3, ATP6V0B, CXXC5, CD99, TBL1XR1, YIPF4, ATP13A3, TTYH3, CCDC71L, SLA, SLC23A2, QSOX1, SDC2, POLR2L, PIKFYVE, CARD19, TLE4, RPS10, CMTM6, TMEM167B, SLC25A37, HIF1A, CLU, RPL7, ATF4, MSR1, ZYX, MYO1F, RPS9, IRAK1, ST8SIA4, MKLN1, TLNRD1, CD84, TRABD, GPCPD1, WDR26, CD9, TIPARP, S100A8, UBE3A, ETV6, PDK4, CTNNB1, HMOX1, VAT1, KRT10, GSTO1, CNOT1, RPL37A, NCKAP1L, VOPP1, BCL2L11, ENG, AREG, FTL, SLC43A2, SNX18, SERPINB2, C5AR1, FNDC3B, GK5, ZFP91, SH3BP2, METRNL, ZEB2, FLNB, ZDHHC20, UBASH3B, RPS21, S100A12, RPL22, RUNX3, MARCKSL1, HBEGF, GPRIN3, CCDC69, SYNJ2, CXCL8, RIT1, CTSB, CSNK2B, SRA1, RFLNB, QKI, ARL8B, NRIP1, CTSA, FAR1, ARL4C, SLC25A3, RFX2, PF4, RETN, GLUL, INSIG1, NAA50, FUCA1, CAPNS1, RPL35A, IRF2BP2, CIRBP, SDCBP, P2RX1, B4GALT5, LITAF, TLE3, LENG8, RAC1, TPD52L2, TMA7, GNG2, RPL39, MED13L, FAM20C, CRIP1, UBE2B, PPBP, PICALM, MCUB, GADD45GIP1, TGFBR2, RICTOR, FAM91A1, PHLDA1, GLTP, KLF3, DHRS3, PPP4C, PIK3R5, DENND6A, MAP3K2, ALOX5AP, GAPDH, CLEC7A, AGFG1, NAMPT, SMAD3, TPST1, TNNT1, ATP6V1F, PPP2R5C, EIF1AY, SLC7A11, DOCK4, PFDN1, CD300E, ZFAND3, RPL38, TNFRSF1A, TSPYL2, CCL2, FOXO3, ATP2B1, PLEC, LBR, PIK3CG, BIRC2, PGD, EPB41L3, VIM, RAPGEF1
Column: mmc4.xlsx-zScore-329-genes-Unnamed_0

Genes (116): BACH1, S100A6, RPL21, RPL37, TOP1MT, IRF2BP2, ADD3, RPL38, ALOX5AP, TPST1, S100A10, TIMP2, S100A8, CD9, RPS9, VIM, LGALS1, S100A12, SRA1, FAM20C, POLR2L, ATF4, RUNX1, TLNRD1, PGD, FTL, PHC2, LAPTM5, RNF24, RPL37A, MMP24OS, SLC44A1, PFDN1, IFNGR2, GMFB, ADAP2, NRIP1, P2RX1, FOXO3, ATP6V1F, RIT1, DAZAP2, HBEGF, FBP1, C5AR1, TMEM167B, RFLNB, CSGALNACT2, ASPH, CTSA, SDCBP, FNDC3B, AREG, PGPEP1, NDUFB9, THBD, ADAM9, MBOAT7, BRI3, RPL22, SH3BGRL3, SLC25A37, LEPROT, GAPDH, PPBP, RBM3, APLP2, CXXC5, RPL35A, SMIM3, RNF141, SIRPA, CHMP4B, TNNT1, LMTK1, CYRIB, ZFAND3, ATP6V0B, CD63, QSOX1, PF4, TMA7, ZYX, CARD19, HADHB, STK24, CCDC69, RPS4Y1, GLUL, CTSB, CLU, CMTM6, FCAR, CAPNS1, ASAH1, BNIP2, GNG5, RPL7, ARL8A, KRT10, ANPEP, RPL6, GADD45GIP1, RETN, TPD52L2, IL1R1, SLC6A6, VAT1, QKI, GSTO1, NAMPT, PHLDA1, CTSD, CCDC71L, SPI1, RAC1
Column: mmc4.xlsx-zScore-116-genes-Unnamed_0

Genes (16): S100A10, S100A1, S100A6, S100A4, S100A7A, S100A13, S100A8, S100A14, S100A11, S100A2, S100A16, S100A7, S100A3, S100A9, S100A5, S100A12
Column: mmc4.xlsx-zScore-S100-family-Unnamed_0

Genes (617): SKAP1, GABARAPL2, NCF2, PPDPF, UCP2, RPS5, PRRC2C, DHX36, H1-3, ABHD17A, RB1CC1, CDC42SE1, RAB11FIP1, S100A10, POLR2L, ARL4C, THRAP3, C1orf162, CD83, NAIP, PDCD4, ABCF1, IER2, STAT3, PNISR, RBM38, MYC, TRAPPC1, JMY, DUSP2, NUCKS1, ATM, ILF3, PIK3CA, FURIN, IL2RG, SELENOW, DYNC1LI2, ATP2B4, CD79A, MYL12A, COX4I1, STRAP, FAM133B, CREBBP, RIOK1, ARRDC3, ABRACL, HLA-DRA, FGFBP2, ADAR, SPN, HLA-DPA1, ANKRD11, OAZ1, GLRX, DUSP4, EIF3B, BIRC3, CD14, MEGF9, RNF213, CSTA, KLRG1, SERBP1, VOPP1, CYBB, ATF4, WAS, NDUFA3, ATP5IF1, TALDO1, TRABD, CST3, BRAF, CMC1, CD2, CCZ1, YPEL2, SAMHD1, PIP4K2A, EIF2S3, MACF1, EIF3L, TLN1, TBC1D15, MT-ND3, HNRNPH3, NKTR, UBE2B, SFXN1, PCMTD1, SLC25A6, RPS4Y1, EIF4A2, ANKRD12, WHAMM, PPP4R2, PTPRC, LMBR1L, MAPKAPK2, MAP4K4, TXNIP, RPL27, CTSL, IFI44L, HSPA8, ZNF292, TYROBP, UBXN4, SEPTIN2, PRPF40A, KRR1, DHRS3, PYCARD, MEF2C, YBX1, BAZ2A, GLIPR2, PSMD7, SERPINB6, PARP8, DENND2D, STUB1, PHF3, ARID5A, FLNA, RPS2, CDK2AP2, SF1, CSTB, AGO2, HIP1R, CLEC12A, MATK, HLA-DRB5, CHMP7, SH3KBP1, UBALD2, VMP1, PPIG, CD8B, POU2F2, HERC4, PLAC8, RSRC2, S100A8, CNOT6L, ITSN2, BIN2, ZNF326, ATP6V0E1, PTBP1, LEPROTL1, NDUFB1, NAA38, CD48, DNM2, BLVRB, TNFSF13B, HLA-DRB1, IRF2, EMB, STX7, ARHGAP30, HIVEP1, TMEM123, EEIG1, CCR7, ITM2A, LYST, GCC2, SH3BP5, PABPC1, RCSD1, CHD2, RPL36A, HLA-DPB1, IFI6, TRAF3IP3, PYHIN1, ODC1, SELPLG, ZFP36, SERPINB1, MSN, BIRC2, CD36, RIPOR2, TCF25, BBX, CSNK1D, CSDE1, COMT, FTH1, FCN1, ATF7IP2, YTHDC1, BTN3A2, UBE2D3, SNRPB, ANXA1, BOD1L1, SREK1IP1, PLBD1, MT-CYB, PSME4, SMARCE1, STK17A, TDG, ACTR3, DDX17, PTPN6, SKIL, ARHGEF7, ASXL1, HMGA1, MT-ND2, CNOT1, DCP1A, SYNGR2, ACTN4, ZFR, DDX6, EVL, ZC3H15, LYZ, DBNL, SSH2, OSBPL8, ID2, TMEM160, CXCR4, APBA2, TBCA, BCLAF1, ARPC4, CHD6, CSNK1A1, LARS1, HCLS1, CTSC, CRIP1, DYRK2, HLA-DQA2, REL, GLIPR1, SKAP2, RELB, TPI1, RNF145, ITGB2, ZEB1, GNLY, TSPAN33, LTB, DDX3Y, BICDL1, CHMP4B, CENPC, GYPC, RSF1, RHBDD2, ANXA6, HERC1, KAT6A, PLAAT4, RBM25, SELENOH, CCT2, ALOX5AP, BAZ1A, SNRPA1, GRK5, EFHD2, NCF1, CYBA, SMIM14, DUSP1, RPL4, SYTL1, SYNE1, FCMR, RNF130, GOLGA4, S100A9, MT-ATP6, FCGR3A, TMBIM4, SFPQ, RGS19, PIM2, NRIP1, MT-CO3, IL7R, VCAN, G0S2, SON, SH2D1A, CASP1, STK38, GNAS, MARCHF1, FAM107B, SH3BGRL, SMC3, CST7, ADNP2, NFKB2, CEP78, DOCK8, SCML1, PTPN7, USP3, SLU7, S100A12, ACAP1, OCIAD2, CKLF, SMDT1, PIM1, ITGB1, ITGAL, BST2, NEIL1, LAPTM5, BRK1, HBB, TSTD1, KCTD12, MBNL1, STAG2, USP16, SIRAL2, NOP58, GTPBP4, MAPK1IP1L, EML4, JAML, TUT4, FAM177A1, GSPT1, KMT2E, CCL5, GZMB, LTA4H, DHX9, SH3BGRL3, CD6, RPLP0, CSF3R, MT-ND5, RNASEH2C, RIF1, APOBEC3G, SOCS3, RALA, CD2AP, CTSS, RNPS1, ARPC3, CEBPZ, KLF10, COMMD6, RRP7A, CTSZ, CD5, RBPJ, KMT2C, CHD1, TMSB10, HMGN3, CARD8, CPNE1, ANAPC16, ARPC5, PHF1, UPP1, SNX9, ANXA5, RPL18A, CIITA, PRKCB, LGALS1, SERP1, AP1S2, TBC1D10C, FOS, RTN3, TRIM8, LST1, GNL3, XPO1, SREK1, CCDC107, NEDD8, HIF1A, LRRK2, FGR, PAXX, EIF5A, CD3G, HLA-F, C1orf56, PLPP5, SF3A2, PSMB9, NFKB1, TMSB4X, GZMM, RSRP1, CANX, ALDH2, BUD23, FYB1, CARD16, CTSW, PPP1CA, USP47, RICTOR, MYCBP2, KLRF1, CD44, NHERF1, KLRB1, MT-CO2, SMCHD1, MAP3K2, PDE4D, ZC3H8, MARCKS, SOX4, TRAF4, HNRNPA0, GLS, SRSF10, GIMAP4, TAOK3, PCM1, TNFAIP8, LYAR, ANXA2, TSPO, TSPYL2, IQGAP2, GOLGB1, MS4A1, NINJ1, ARPC5L, LPIN2, DAD1, GGNBP2, TIMP1, TPST2, B2M, VAMP8, GZMA, DBI, MNDA, ITGA4, PLIN2, HCST, CCDC85B, RPL29, EIF5B, GSTP1, IL32, SUN2, RSL1D1, ESF1, MAP2K7, HNRNPUL1, NDUFB5, CLIC3, S100A6, CHD7, CCDC12, SRSF4, ARL17A, DNAJC2, OSTF1, S100A4, AGTRAP, EEF1A1, SRSF11, FABP5, DDX21, SYAP1, BANK1, KRAS, KDM5B, EEF2, APBB1IP, CLIC1, MYO1F, HNRNPA2B1, TLK2, DYNLL1, RSBN1L, GIMAP1, SLBP, VSIR, XRCC6, SAMD3, GDI2, HOPX, IFITM1, S1PR4, SERF2, HLA-DMB, ZBTB20, CAPN2, LIMD2, UBE2D2, CTPS1, PIK3IP1, HMGXB4, PRF1, MT-ND4, MACO1, PDE7A, GNAI2, EZR, MT-CO1, EIF4H, ANKRD44, LAMTOR4, LCK, CPVL, NRDC, YARS1, ATP2B1, OGT, REST, FNBP4, TMEM230, CD302, FCER1G, DHRS7, ANKRD36C, DKC1, MT-ND1, ISG20, SF3B2, JMJD1C, HLA-A, MS4A6A, SARAF, NDUFB2, LBH, CD52, CYBC1, RALGPS2, SGTB, FGL2, CDK11A, MYBL1, ETS1, ARID4A, AHNAK, CXCL8, SPON2, PASK, WDR43, FOXP1, NUCLEOLIN, REX1BD, ASAH1, FLI1, SRRM2, WIPI2, APRT, EIF5, LGALS2, ACTB, RBBP6, HLA-B, RPS26, KLF2, ZBTB43, OST4, CIRSR, MGST3, ARID4B, NKG7, C12orf75, MT-ND4L, KLRD1, PLEKHM2, GZMH, RBM3, TCERG1, FAM111A, CCL4, ACTG1, RAC2, ZFP36L1, H1-4, AOAH, ATRX, HSPA9, HNRNPL, VPS13C, MPEG1, PTPN1, STK10, RPL31, EVI2B, CD164, PRDX2, PRELID1, R3HDM4, LCP1, HNRNPA1, ARPC1B, BRD4, CD53
Column: mmc3.xlsx-Fig4-_Acute-Inf_CoV-2_vs_CTL-All_PBMC
Caption: See also Figure S4 and **Data S2**  Data S2. Differentially expressed genes and EnrichR links, related to Figures 4, S4, and S5This spreadsheet includes the differential expression tables for all comparisons presented in the paper, performed on all PBMCs and on major cell types (monocytes/cDCs/pDCs, T cells, or B cells). Links to EnrichR analysis presented in Figure S6 are included

Genes (652): CD2AP, FCGR3A, ZNF292, PSME2, EIF4A2, HCST, GRK5, SMC3, BIN2, SLC25A6, WIPI2, APMAP, MT-CO2, RPS5, LYZ, CYRIB, NCOR2, CSNK1D, RRP7A, CD44, BLOC1S1, WDR43, DUSP8, ID2, G3BP2, MCTP2, LAMTOR4, CCND3, RPS26, CALM1, RAD21, GLS, ZFR, BBX, CENPC, EIF5, RAB5C, ANTKMT, PPP4R2, PYCARD, YARS1, PLAAT4, WDR48, UBE2D3, HLA-DPB1, HLA-DRA, CDC40, SYTL1, H1-10, GIMAP4, EML4, PFN1, XPO1, INPP4A, NOP58, RPL18A, COMMD6, SEC62, FAM177A1, B2M, BRK1, GNL3, MBP, NAA38, RIPOR2, PSMD7, CIRSR, UBXN4, LTB, SAMHD1, SRSF10, HERC4, SUN2, CPNE1, DDX6, BSDC1, ARID5A, ATM, ARPC1B, CHMP7, CD27, HMGA1, MBNL1, IL10RA, ACAP1, ISCU, DNM2, FNBP4, PHF1, RNPS1, PTPRE, LCK, EIF2AK2, RPL4, SYAP1, DDI2, DOCK8, USP15, BAZ2A, TYROBP, NCR3, CIB1, POLR2L, TBC1D15, YTHDC1, AHNAK, RASAL3, TMEM230, M6PR, DIAPH1, TBCA, PSME4, RSL1D1, TRIM8, TPST2, GOLGA4, IER2, PTPRC, MRPS6, RPS4Y1, CEP95, NIPBL, FAM133B, MT-CYB, PURA, PRKCB, MTERF4, STAG2, SRSF11, FYB1, MT-ND5, HLA-B, RPL31, RNF145, PPIG, PTPN7, UBALD2, MAP3K8, EIF3L, FLI1, SYNE2, PRRC2C, CD300A, MT-ND1, CCL4, CFL1, EEF2, PASK, USP16, LMBR1L, S100A9, SEPTIN2, PTPN6, SOCS3, CAPN2, GLRX, OSBPL8, TRAPPC1, GZMA, REST, SH3BP5, RELB, CHD7, MAP3K2, XRCC6, BNIP3L, CKLF, ANKRD36C, TMC6, SH3BGRL3, ANXA2, FOXP1, RNF213, IL7R, OSTF1, JMY, LIMD2, KLRD1, ARHGAP25, PLEKHO1, CLIC1, TAOK3, SREK1, CSDE1, HERC1, SYNE1, ARPC3, PDE7A, CD226, MPHOSPH8, PDE4D, CSTB, ARL17A, FCER1G, KLRF1, RSRC2, DCTN6, ATRX, DHRS3, RB1CC1, PLAC8, IFI6, KMT2C, FAM89B, NDUFB7, ARID4A, APOBEC3G, CNOT6L, MICOS10, VIM, KDM5B, BST2, XRN2, GNAS, ARHGAP30, CD53, ITGB2, PLEK, GZMB, PYHIN1, TRAF3IP3, LBH, SETD2, AKNA, ITGAL, UBB, DYNC1LI2, SH2D1A, YIPF5, RPL27, ARPC4, APOBEC3C, CD52, HCLS1, RHBDD2, HNRNPH3, RIF1, NFKB2, CTSW, SLFN12L, TRAF4, BOD1L1, CST7, SREK1IP1, EIF3H, CANX, MYL12A, SLU7, ZNF326, CD5, IL2RG, TCF25, LAPTM5, PSMA5, MYC, IL32, TMBIM4, NDUFB5, TMEM123, DENND2D, ERGIC3, SMCHD1, APBB1IP, GK5, APRT, TDG, GSTP1, PARP8, VPS13C, DUSP1, IQGAP2, KLRB1, YPEL2, KAT6A, CD48, CYBA, S100A11, CCZ1, CRTC3, C12orf75, PTGDR, CRIP1, ARPC5, PSME1, ADAR, MGST3, CTSS, CX3CR1, TSPYL2, MX1, SPTBN1, VAMP8, LDHA, NKTR, SELENOW, MT-CO3, RSBN1L, KLRG1, NFKB1, ST6GAL1, BUD23, SLBP, PRP4K, SH3KBP1, PHF3, MT-ND4, SAMD3, TNFAIP8, IKZF1, IFITM2, EFHD2, ETS1, RAP2B, DUSP2, PTGER2, ATF7IP2, TMEM160, PLK3, LGALS1, MYO1G, HSPA8, HNRNPA1, TALDO1, MYL6, IKZF3, EIF1B, WHAMM, IRF2, CSNK1A1, ESF1, SKP1, S100A10, STUB1, CARD16, BCL2, CD8A, KMT2E, GLIPR1, ZC3H8, SH3BGRL, R3HDM4, EVL, PNISR, SFPQ, CTSC, RBM38, MAP2K7, CNOT1, PIK3CA, CMC1, ASB8, IFI44L, SON, NEDD8, ANXA6, EIF5A, OGT, GOLGB1, BRD4, DCP1A, IFI27L2, FCMR, DAD1, SKIL, C1orf162, RPA2, PDIA6, ZC3H7A, CEP78, ARHGAP15, KLRC1, RALA, ADNP2, GSDMD, SPN, DBI, INPP4B, MXI1, SNX9, ITSN2, SELPLG, RPS2, SRSF4, CCR7, C1orf21, FURIN, CD164, MACF1, RPL29, CHD6, MSN, SF3B2, ZC3H15, FLNA, PCM1, RBBP6, PLEKHM2, GIMAP2, TRABD2A, TMSB10, GLG1, RNF216, ANKRD44, GZMH, DKC1, REX1BD, CD84, YBX1, CD3G, AKAP9, ATP6V0E1, SRSF5, RCSD1, CHD1, ADGRG1, PAXX, MACO1, ZEB2, SERPINB6, ABRACL, GZMM, HIP1R, PCBP2, ANXA1, PSMC5, MAPK1IP1L, APBA2, MATK, HLA-F, SLC2A3, ZFP36L1, CDK2AP2, GRAMD1A, RPS24, CD3E, TAX1BP1, TMSB4X, FAM111A, RESF1, CARD8, SMARCE1, HIVEP1, MXD4, CLIC3, PHF20L1, GIMAP1, ARPC5L, PIP4K2A, LYAR, HOPX, FTH1, BICDL1, BIRC2, BTN3A2, BRAF, CREBBP, S100A4, NKG7, OST4, UBE2B, MT-ATP6, EVI2B, ZEB1, RPLP0, PIK3IP1, TACC3, CCDC107, EMB, KLF2, ATP2B4, HIF1A, MT-ND6, PRELID1, PRMT2, ACTB, EAPP, PRF1, RPS27L, GNLY, IL2RB, NDUFB2, DNAJC2, TUT4, DHRS7, FRYL, SPON2, ACTR3, ANAPC16, VSIR, HMGN3, CCL5, RBM25, EEF1A1, C11orf58, LEPROTL1, BIRC3, PMAIP1, EEIG1, TLE3, SERF2, ASXL1, GBP5, CDC42SE1, HNRNPA0, PRPF40A, CD8B, OCIAD2, PSMB9, AOAH, HNRNPUL1, MYBL1, IRAG2, ILF3, LARS1, SKAP1, SORL1, MYO1F, PABPC1, ISG20, EZR, AGO2, POLR3GL, S100A6, S1PR4, USP3, SF3A2, CHST12, CCNI, MT-ND4L, MT-ND2, JMJD1C, H1-3, CHD2, SNRPB, PSMD3, LPIN2, ITGB1, NFATC3, NINJ1, ACTG1, RSRP1, TCERG1, GABARAPL2, MIER1, PIM1, ANKRD11, SBNO2, RICTOR, RSF1, WAS, STK10, RNASEH2C, MT-CO1, HBB, GPR65, ARL4C, REL, STRAP, ARHGEF7, PDCD4, HSPA9, PRDX2, DDX17, TXNIP, GLIPR2, RBPJ, RBM3, SCML1, UBE2D2, COX4I1, HMGXB4, RGS19, TSTD1, DDX3Y, TPI1, TSPO, RPS8, KLHL24, PPP1CA, DHX36, ABHD17A, PIM2, SSH2, SOX4, SIRAL2, RAC2, CD3D, CD6, C1orf56, GYPC, TLN1, SFXN1, GZMK, ARID4B, GSPT1, H1-4, TBC1D10C, PKN2, PPDPF, RPL36A, RBL2, CD63, MAPKAPK2, SIPA1, ACTN4, ANKRD12, LIMS1, CDK11A, MAF, EIF4H, ALOX5AP, HNRNPA3, TAGAP, OAZ1, SMDT1, CCDC85B, SF1, GCC2, RAB37, BAZ1A, USP47, SRRM2, SARAF, DYRK2, STK38, BCLAF1, STK17A, EIF3B, EIF4G2, HNRNPA2B1, FGFBP2, LCP1, NDUFA3, DYNLL1, CELF1, KRAS, ATP5IF1, ITM2A, XCL2, SNRPA1, MT-ND3, ITGA4, CD2, YBX3, DDX21, STAT3, TLK2, HLA-DPA1, NHERF1, SGTB, ATF4, UCP2
Column: mmc3.xlsx-Fig4-_Acute-Inf_CoV-2_vs_CTL-T_cells

Genes (823): TRIM8, DDX17, TAOK3, TXNIP, KIF5B, BCL11A, CLNS1A, ZNF292, CYLD, GRK6, PYCARD, GNPTAB, MCUB, DRAM2, TALDO1, NAA16, WAS, IRF2BP2, SERF2, GBP4, PDE7A, DHX36, TRAPPC10, PRPF40A, PIM3, KDM5A, EZR, SEPTIN2, ACSM3, RBM25, P2RX5, PES1, WRN, SNRPD1, EVI2B, BCL6, PNRC1, RSF1, ARHGAP15, SNRPB, ZNFX1, PUM3, TRAPPC1, GNAS, CR1, APH1A, TSR1, SP100, GPATCH4, FAM133B, HECTD1, SUN2, GNG7, PLPP5, CREBZF, RBM17, EIF5, PSME4, RBM39, GOLGA4, GABARAPL2, NFKB2, GLS, SMIM14, RGS2, C1orf56, PPIG, CYBC1, ILF2, XRN2, PIP4K2A, RPS4Y1, BRD4, KDM5B, PUF60, GRWD1, RPS6KA5, DAD1, MYO1C, GLIPR1, TOMM5, PIM1, NME3, COX5A, NOP58, ARID5B, ATRX, TLE1, FTL, LETM1, AIDA, HLA-DQA2, BASP1, VOPP1, XPO1, PNOC, MGST3, EIF5A, HDAC7, RSL1D1, BLNK, NRDC, NUCLEOLIN, TBC1D5, MT-CO1, NFKBIB, MTPN, HVCN1, CD83, HRK, ANKRD11, VASP, PRNP, AP1S2, MGRN1, KLF2, CD52, MRPL4, NRIP1, CD72, RARA, NDUFA3, HLA-C, MT-CYB, TNFRSF13B, HMGA1, MT-ND2, SRSF10, HSPA8, FCHSD2, SNW1, RGS19, SMARCA4, WHAMM, NFKB1, HLA-DPA1, ANXA6, LAPTM5, MAPK1IP1L, PFDN5, GMFG, EIF3B, EDF1, DDX39A, HNRNPL, TMEM154, SQSTM1, SEPTIN7, AMFR, SPRY1, PTMA, ICE1, BLOC1S1, IER2, VDAC1, ARHGDIA, CTSZ, OSBPL10, LPP, PLEKHM2, ZCCHC10, BCLAF1, OSTF1, CDKN2D, ARPC5, MS4A1, PTBP1, ILF3, SYAP1, LBH, ERP29, NEIL1, NFKBIE, GDI2, NIFK, SUPT16H, ZEB1, RSRP1, CD2AP, HNRNPUL1, RNF213, CHCHD10, SOX4, THRAP3, IRF8, UBC, SKIL, HIP1R, FTH1, TUT4, OSBPL8, SRP72, PARP1, CCZ1, KRR1, ANKRD12, OSBP, RNASEH2C, ARPC1B, FCER2, EHD1, EIF5B, TAF1D, CD48, OST4, SP110, SNX10, PKM, CTPS1, TCF25, ACAP1, WBP11, ZFP91, GRK5, MAP2K2, USP7, SIN3A, KDM6B, LYST, POU2F2, ENO1, SNX29, SNRPA1, CASZ1, TMEM87A, SLC25A42, IKZF1, BIRC3, FBRS, ANXA4, ROCK1, INTS6, TLN1, IRF2, RUNX3, STRAP, MAP3K2, TAP1, SYNGR2, RFTN1, CAPG, JCHAIN, HNRNPAB, EI24, HSPA5, PSME2, TRIM38, EIF2S3, TSTD1, NELFCD, RTF1, FMNL1, ABCG1, DUSP1, SETBP1, LYZ, PLEKHA2, ISG20, MT-ND6, KAT6B, EIF3J, ASAH1, ESF1, SPG11, ZNF267, S100A4, ATP5IF1, CHD2, CCAR1, HMGB1, SAMD9L, SRSF4, ICOSLG, PLCG2, STX7, CD164, DHX9, BPTF, NPEPPS, RELB, BMP2K, SAP30BP, ZDHHC21, USP3, FNBP4, TMEM156, HNRNPR, FCMR, IFT57, TGFB1, YTHDC1, CPNE1, MED13L, NOL10, R3HDM2, HNRNPD, DOCK2, CMTM3, HNRNPA2B1, ARID4A, ABHD17A, UCP2, ACIN1, APRT, NOLC1, HNRNPA0, CHPT1, SASH3, PSMD11, TOMM7, MACF1, FGD2, SYNCRIP, DYNC1LI2, FCGR2B, CSNK2A1, USP47, CREM, SLC25A6, PARP14, TMT1A, REX1BD, PPP1R14A, PRRC2C, SEC61B, ARL6IP4, BDP1, NUCKS1, S100A6, CD22, EIF4A1, LY86, NIPA2, LARS1, PSMB9, FCRL2, LLPH, BUD31, KIAA0040, STAG2, UTRN, JUN, ZNF800, KPNA3, RANGAP1, PDLIM1, OTUD1, RNPS1, ATP5F1D, RBBP6, LSP1, TSPAN33, CSNK1D, FCRL5, NT5C, CHMP4B, TMBIM4, CDC42SE1, HSP90AA1, ORMDL1, PSMD3, SERBP1, GNLY, CD53, HDGF, SART1, HERC4, SFPQ, USP16, TMEM123, CHD1, TDG, RIOK1, IL2RG, IRF3, TMSB10, SRRT, PARVG, BIN1, RB1CC1, VIM, GALNT1, PDE4A, NGLY1, C1orf162, GLRX5, STRBP, TCF3, ZMYND8, EIF6, IFITM2, SNRPE, YBX1, ZBTB20, ATAD2B, MEF2C, SNU13, TNFAIP8, R3HDM4, BCL3, CNOT1, BIN2, MAP2K7, CYBB, HLA-DRB5, KRAS, ATP5PD, GORASP2, AFF3, RBPJ, FYTTD1, RNASEH2B, IMP4, ARID5A, CSNK1A1, HSP90B1, SET, DNPEP, ARHGAP24, H1-3, NDUFB5, NOP56, TRAF4, CLEC2D, POMP, RPLP0, SLK, ADAM19, SRPRA, PA2G4, DBNL, RASGRP2, SH3BGRL3, TNFRSF13C, HLA-DRB1, HLA-B, ARID4B, TLR10, NUP58, MAP7D1, YTHDF2, MAP4K4, SELL, SNX9, MT-ATP6, SRRM1, ODC1, ASXL1, MRNIP, TPR, VPS13C, ADD3, FCRLA, PPP4R2, SP140, LAT2, TCL1A, TPD52, SNX3, CHD4, WIPI2, EIF4G1, S1PR4, HLA-DOB, MYL12A, EAF2, UBE2A, RHOG, CIITA, ANKRD44, MKNK2, RSBN1L, CYSLTR1, ZC3H15, ARPC5L, ATG3, IDS, ZFY, H3-3B, DOCK8, GPSM3, RHOF, NUAK2, GNAI2, ACTB, ETF1, STK17A, BCAS4, SLC25A45, HCLS1, EIF2AK2, ZCCHC7, RSRC2, BTN3A2, UBE3A, HMGN3, PIK3CA, RBM3, CYBA, SMC6, WDR43, BZW1, DYNLL1, RNF145, EML4, CARD8, MORF4L1, NOTCH2, CLIC1, GNL3, ABCF1, ARRDC3, ITGB2, CDCA7L, CELF2, AHNAK, NEDD8, SMARCE1, YARS1, VPS28, SIRAL2, EWSR1, ARHGDIB, ATP6V0B, PSMD7, IFI27L2, MT-ND3, XRCC6, FAM107B, CUTA, EMP3, ADAR, CXCR4, TOMM40, MARCHF1, UQCRB, RPS26, SH3BGRL, PHKB, POLR2B, SYTL1, COPB1, STMN3, PKIG, RBM38, INTS10, TLE5, CDK13, BOD1L1, HNRNPA1, RNF141, PTPRC, COMMD6, MPHOSPH8, MTSS1, RRP1B, PELI1, ACTG1, SSH2, TAX1BP1, LTB, MARCKS, IRF1, EIF4H, NFE2L2, CCDC12, LYN, ZFP36L1, RALA, CYB561A3, PLAC8, SKAP2, NIPBL, CTSS, S100A9, NME1, ANAPC16, CORO1A, ARHGAP30, TNFAIP3, RPS27L, EIF3A, PPM1K, OTUB1, TMSB4X, H1-4, FABP5, RNASET2, CD82, PCMTD1, PTPN7, CCT5, RCSD1, DDX3Y, OAZ1, RIPOR2, CD24, ITGA4, VPREB3, MTF2, IFNGR2, HNRNPK, JUNB, AGO2, SNX22, B2M, CD69, ATF4, PACS1, SF3A2, CYC1, PPP1R14B, SAR1A, UBE2D3, CD79A, ITGB1, SYS1, MPHOSPH10, ECE1, ITSN2, BCL7B, NCF1, SON, GALNT2, RPGR, GATAD2A, GAPT, ZFP36, TAGLN2, ADK, TSPAN13, BRI3, ALYREF, DNAJC2, TRABD, GGNBP2, LYL1, MYCBP2, CDV3, MBNL1, MAPKAPK2, KTN1, SELENOH, CDKN1B, MT-ND4, CNN2, AKAP8, CWC25, ATP5F1B, CCDC93, SNX2, FLI1, PRDX2, BCL2L11, ATM, PNKD, CCT2, AHI1, YAF2, GAK, RAN, ABCE1, EP300, ZBTB43, TBC1D10C, CDK11A, RBX1, DCP1A, SRSF11, SELENOW, TLE3, ARPC4, ZNF281, SLC3A2, DIS3, CEBPZ, TP53BP2, PSMD6, RAC2, STUB1, CD44, MT-ND5, LSM10, CD79B, TP53INP1, TACC1, TSPO, MT-ND4L, COX4I1, INO80, RNF10, FOXK1, RRP7A, IL4R, CALR, MAN2B1, DCAF13, RWDD1, TMEM230, CDYL, SETD2, SMDT1, LAMTOR4, EEF2, SF3B2, HSPA9, DUSP4, TBC1D1, HLA-DRA, ICA1L, HLA-A, PCDH9, SCIMP, COBLL1, BRD2, PARP15, NOP16, BAZ2A, RAB21, GPR183, CRIP1, MIS18BP1, CBX6, COTL1, SREK1IP1, FCRL1, LTV1, GOLGB1, CREBBP, PCGF5, MACO1, CD1C, TTC14, TNRC6B, PAFAH1B2, SMC3, CCR7, RALGPS2, ENTPD1, SERPINB6, MYO1G, SEPTIN6, HLA-DMB, FLNA, RHBDD2, SLC35E1, RASSF5, BRAF, NAA25, NIBAN3, KMT2C, DDX21, BACH2, KMT2E, LTA4H, KAT6A, BANK1, PTPN6, PSMB1, SERP1, SLBP, S100A8, TASOR2, CSDE1, SREK1, WDFY4, RPL4, CCNG2, TCERG1, EVL, COX19, BUD23, UBALD2, SRSF2, ITPR1, DKC1, TRAF3IP3, BAZ1A, SLC25A3, APBB1IP, RBM8A, NINJ1, YTHDF1, CLINT1, TBCA, HSP90AB1, TFAM, ATP6V0E1, CREBRF, DDAH2, TRIM22, REL, MTIF3, SSBP4, PDIA3, SEL1L3, MSI2, BTK, HDAC9, SYK, S100A10, MAML2, FCRL3, ARPC3, UBR4, RPL23, ACTR3, CTSH, HMGB2, DNAJA1, GTPBP4, MRPL47, RPRD1B, UBXN4, TBC1D22A, PRKCB, DUSP22, TUBB, LARP7, HBB, ZNF326, POLR3GL, IGF2BP3
Column: mmc3.xlsx-Fig4-_Acute-Inf_CoV-2_vs_CTL-B_cells

Genes (126): CD6, SAMSN1, CCL4, TGFB1, GZMB, FAM177A1, S100A9, CEMIP2, HLA-DPA1, CYBA, GLIPR1, ZEB1, TIMP1, TRABD, FGL2, CNOT6L, KLF4, LYZ, FOSB, ASPH, ARID5A, FCGR3A, CXCL8, GSTP1, MT-ND4L, RPS26, GIMAP4, ITM2A, PRELID1, SARAF, CRIP1, EZR, AIF1, CPVL, NFKBIA, CTSD, GYPC, JAML, LST1, RICTOR, CIB1, FTH1, SKIL, IER2, PPP1R15A, SC5D, DDX17, TALDO1, JUN, ANKRD12, HMOX1, FCN1, FYB1, CREM, TCOF1, DYNLL1, CTSW, MT-ND3, SEPTIN2, CTSS, BIRC2, CHD1, MT-ND5, NCF1, GNLY, KLRB1, HIF1A, SNX9, TCP11L2, HSPA8, PIK3IP1, SRSF5, NFKB2, TYROBP, H4C3, PDCD4, GCC2, HBA2, FAM133B, POU2F2, PMAIP1, RBM38, AGO2, CCR7, C1orf162, FOS, ACAP1, OCIAD2, NEIL1, IFI6, RNF145, HBA1, CTSL, CCSER2, GNAS, ANXA1, RPL36A, HBB, BIN2, FABP5, MS4A6A, SESN3, SMCHD1, ID2, GLUL, MNDA, LEPROTL1, HNRNPA1, CST3, RNF125, MT-ND4, MT-ATP6, DUSP1, TSTD1, TRAF3IP3, MT-ND2, OAZ1, AP1S2, CD52, AHNAK, IFITM3, SEMA6B, MS4A1, THBS1, RIPOR2, RPS10
Column: mmc3.xlsx-Fig4-_All_MIS-C_vs_CTL-All_PBMC

Genes (462): S100A6, ATF4, TNFAIP2, CCL3, ARHGDIB, ENO1, SH3BGRL3, SRA1, MAP3K2, HLA-DQB1, CTNNB1, ATM, RNF213, TGFBR2, GGA2, CHMP4B, GLTP, THBS1, C12orf75, ALDH2, SMAP2, SYNJ2, NPM1, BIN1, MARCKS, CXCL8, SNX30, VAT1, FGL2, RBP7, MS4A6A, LTA4H, BASP1, ATP5IF1, ZDHHC20, EIF1AY, SRSF5, TLE3, TIMP1, NAGK, CXCL16, DUSP2, CTSD, CLEC12A, FYB1, JAML, GK5, CD300E, IRF7, TANK, GMFB, CD74, NHERF1, TNFAIP3, RNF181, HLA-DQA1, SGK1, FCAR, KIAA0232, MYCBP2, CCDC71L, ATP2B1, ANAPC5, LRRK2, PRELID1, GPAT3, CD83, EEF1B2, PIK3R5, MPHOSPH8, ZNF703, RIPOR2, CTSL, NAMPT, YWHAB, SMIM3, HLA-E, SWAP70, DDX6, PDE4B, CYP1B1, PSME2, ANPEP, MARCKSL1, ACSL4, SELL, ZBTB20, ANKRD44, RPS4Y1, PPP2R5C, UBE3A, GSTO1, PTGS2, TUBA1B, CCDC69, FAM91A1, TALDO1, THBD, JUNB, DUSP6, ITM2C, ETV6, SERINC1, CPPED1, ATG16L2, RPS26, HMGB2, NDUFB2, AGFG1, RAC1, CD4, SEC62, DOCK4, P2RX1, RNASET2, FOSB, ERP29, FCGRT, INSIG1, CAPNS1, RAB8B, FAM20A, IFITM3, HIF1A, RNF145, DAZAP2, PDLIM7, DYNLL1, ALOX5AP, RFX2, REX1BD, NCKAP1L, LGALS1, SQSTM1, MNDA, HSPA8, PLEKHO1, SLC7A11, BLVRB, TMPO, HSBP1, UBC, CD63, RAPH1, IQGAP2, LITAF, TMEM176B, CARD19, RPS10, ANXA5, TCOF1, NFKBIA, TLNRD1, YIPF4, TOP1MT, PHIP, VOPP1, RNF141, KLF3, IFITM2, SKAP2, APLP2, SLC6A6, SAMHD1, GAPDH, SLC25A3, HMGA1, MPP1, MAP3K8, CCL7, IRAK1, ABCA1, RIOK3, GNG2, PPDPF, PARK7, SPI1, TIMP2, MAFG, B4GALT5, LY6E, NR4A2, DAD1, AOAH, PLEKHM2, FCN1, DDX21, POU2F2, FAM20C, AGTRAP, RGS2, PLD4, APRT, IL1R1, TMEM50A, IRF4, IFI44L, RNASE6, BIN2, JARID2, ANAPC16, REL, FNDC3B, SDCBP, GLUL, ID2, VNN2, HMGN3, NCF2, BLTP3B, GRINA, ENG, MGAT1, COXFA4L3, CLEC4E, KMT2C, CSF1R, DSTN, IREB2, CXXC5, PDK4, TLE4, RASSF4, MYLIP, HLA-DMB, AKR1A1, PYCARD, ZEB2, SMAD3, CMTM6, CSNK2B, SMOX, NAIP, DUSP1, VMP1, SIRPA, DMXL2, MT-ND3, HYCC1, AQP9, IFNGR2, BRD4, WDR26, PAK1, RETN, FNIP1, H2AC25, CSGALNACT2, GNG5, CD9, MYO9B, PHC2, TRIM44, SKIL, BACH1, FAM107B, TTYH3, LGALS3, SOD2, ATRX, IFNGR1, PPBP, SLC25A37, QSOX1, MTCH1, SH3BP2, EIF1AX, CD37, LST1, IFNAR2, ASPH, SHOC2, HERPUD1, ARL8A, RICTOR, GPRIN3, AHNAK, CTSH, CLEC7A, ST8SIA4, UBE2B, GSTP1, VPS13C, SAMSN1, LEPROT, NRIP1, PILRA, CALM3, TNFRSF1A, KLF10, SNX10, MKNK2, TSG101, DDX17, RFLNB, NCF1, CDC42EP3, SESTD1, HSP90AA1, CXCL3, NCOA3, HLA-DRB1, ATP6V1F, TMEM154, NINJ1, TXNIP, SLC24A4, C5AR2, LY86, UBASH3B, FTL, CD52, CXCR4, PRKCB, RNF24, PTGER2, DDX60L, TTC3, ZFP36, PLIN2, LBR, ZFAND3, HBA2, BTG2, CTSA, ABHD2, DNAJC5, EPB41L3, AP1S2, METRNL, XBP1, VIM, PMAIP1, CSNK1A1, HLA-DPA1, ADAP2, RCSD1, DHRS3, UTRN, HECA, ZFP36L2, COMT, PTGES, CD86, SDC2, GLRX, CLU, FAR1, PHACTR1, GADD45B, LILRA5, IGSF6, HBA1, TPD52L2, IFI6, FURIN, SULF2, HLA-DPB1, SEMA6B, SRSF7, CST3, ATP6V0B, RPS4X, CIITA, S100A10, ZNF503, SERPINB2, EIF2S3, MT-CO2, CD302, CD84, FBP1, PGD, FABP5, UPP1, SLC43A2, LAPTM5, UBB, ACTR2, NXT1, AAK1, MYL12A, CANX, CARD16, FCER1A, HLA-DQA2, TPST1, TUBB4B, CCL2, HIPK2, RPL10, SLA, MSR1, RESF1, CASP1, MKLN1, ZYX, CD82, FLNB, RAPGEF1, LTB, DENND1B, EMD, HCLS1, UBE2R2, ARL8B, HLA-DMA, PHLDA1, SOCS3, TRIM38, TBL1XR1, GLIPR1, PSMB9, BZW1, GPCPD1, PNRC1, TAB2, LPP, HBB, AIF1, DOCK5, JUN, GAB2, PIK3CG, RBPJ, NAA50, GNLY, ZFP36L1, RSRP1, RB1CC1, BRI3, SNX18, CTSB, HMOX1, LMNA, CTSS, ADD3, CPEB4, BRAF, KLF2, PGPEP1, HSP90AB1, LYST, PF4, IL1B, MED13L, MEGF9, CYRIB, HLA-DRA, DSE, TRABD, MS4A7, C5AR1, HSP90B1, HIC1, TMEM170B, CD99, HLA-DRB5, MAFB, ATP13A3, NDUFB9, KLF4
Column: mmc3.xlsx-Fig4-_All_MIS-C_vs_CTL-Monocytes_cDCs_pDCs

Genes (108): MT-ND5, APBA2, MYO1F, CCL4, TGFB1, HNRNPA1, CNOT6L, SKIL, RCSD1, GZMB, SFXN1, FOS, CCSER2, ACAP1, SARAF, DDX17, SEPTIN2, MXD4, FAM177A1, CD52, CREM, ZEB1, RIPOR2, RPS10, HCST, FYB1, CEMIP2, CD6, GIMAP4, GZMH, OAZ1, CCR7, RICTOR, RBM38, MT-ND3, FTH1, LEPROTL1, CHD1, RNF125, BIRC2, TRAF3IP3, LYZ, SMCHD1, MACF1, S100A9, ANXA1, MT-ND1, FCGR3A, RPS26, MT-ATP6, S100A4, IRF1, TRABD, EMP3, OCIAD2, CYBA, HBA2, ITM2A, ZBP1, MT-CYB, PRF1, SAMSN1, ARHGEF7, ITGB1, IER2, PLEKHO1, HSPA8, MYOM2, HBA1, H4C3, PLEK, NFKBIA, GNAS, SC5D, KLRB1, CD2, GIMAP1, PABPC1, CRIP1, TSTD1, JUN, SNX9, PIK3IP1, GYPC, KLF6, HBB, ARID5A, AGO2, ZNF331, MT-ND2, CTSW, PPP1R15A, MT-ND4L, MYBL1, PMAIP1, BTN3A2, SESN3, SRSF5, KLRF1, DYNLL1, AHNAK, PDCD4, RPLP0, NR4A2, RPL36A, DUSP1, MT-ND4, CIB1
Column: mmc3.xlsx-Fig4-_All_MIS-C_vs_CTL-T_cells

Genes (212): OAZ1, MYC, TCF25, CEMIP2, VOPP1, FNBP1, CREM, PPP1R15A, BRD4, SEPTIN2, KRAS, TMSB10, SKAP2, POU2F2, HLA-DQA1, BIRC2, TNFAIP8, MT-CO1, INPP5D, SRSF10, H4C3, TUT4, SELL, TLE1, EMP3, SIPA1L1, TLE5, HBB, INTS6, CD82, ACAP1, HSPA8, BIN2, TCL1A, LYN, MKNK2, PLEKHO1, MT-CO2, FCRL1, CHD1, OTUD1, ERP29, VPREB3, FOSB, NFKB2, ITGB2, YBX3, CD22, SP110, TLE3, WHAMM, TSC22D3, MT-ND3, PLPP5, FTH1, MYO1C, S100A10, TTC7A, FOS, ARHGDIB, UCP2, SPPL2B, ANXA6, MIS18BP1, SYNGR2, SNX3, HBA1, FMNL1, SKIL, CNN2, RAPGEF1, EAF2, COTL1, LRRFIP1, ADAM28, PDLIM1, RFTN1, RPL36A, S100A4, ZBTB16, MEF2C, PIK3IP1, TPD52, PMEPA1, TGFB1, SYK, SC5D, LAPTM5, TRAF3IP3, TAMALIN, ANKRD11, CD79B, NUP58, GAPT, LSP1, PARP1, RBX1, AGO2, BASP1, CCR7, PPFIBP2, MBP, TBC1D10C, FCMR, CTSS, YWHAH, SMAD7, PPP1R14B, DOCK8, IFT57, NUCKS1, TCOF1, KDM6B, RPS4Y1, SARAF, NFKB1, RAB21, HLA-DPA1, SPPL2A, SMIM14, BANK1, GABPB1, ZEB1, DYNLL1, RIPOR2, NCF1, SNX9, RARA, MTPN, ABCG1, EVL, LBH, TCP11L2, RELB, SMG1, CELF2, CSNK1D, HNRNPA1, ARID5A, AHNAK, DDX17, SESN3, IER2, SERF2, FCRL2, ANAPC16, CIITA, MT-ND4, TMSB4X, BCL2L11, REL, BRAF, MYLIP, EZR, GNAS, TMEM154, GMFG, PRRC2C, GPSM3, GDI2, CALR, MARCHF1, MANBA, GNAI2, JUNB, STX7, PDCD4, INO80D, H3-3B, NEIL1, FAM133B, SMAP2, CYBA, RPS26, IRF4, DUSP2, SEPTIN6, RAC2, RALGPS2, CLIC1, SLBP, CD52, IFNGR2, CD53, MT-ATP6, ANKRD12, MIDN, CRIP1, FCER2, TSPAN33, TMEM123, RPS10, TRABD, SNX2, VIM, ARRDC2, ATP5IF1, TSTD1, TMEM156, LTB, UBE2J1, HLA-DMB, PRKCB, MS4A1, GNLY, CHLSN, ZC3H7A, GAK, HLA-DRB1, PLAC8, PTPRC, SRSF5
Column: mmc3.xlsx-Fig4-_All_MIS-C_vs_CTL-B_cells

Paper: PMC8363470 (part 2 of 6)
